Paper: PMC5341867
Source: Rummagene, which extracts columns of genes from supplementary tables. Genes are given as human symbols even where the study used another organism, and not in the table's order.

Column: oncotarget-07-67183.nxml--GENE
Caption: ROC results for the **1**  Energy metabolism genes with the highest AUC value identified in mutant TP53 breast cancer patientsGLYCOLYSIS ENZYMESSLC2A5SLC2A6HK3GPIPFKPGAPDHPGK1ENO1GLUCONEOGENESIS ENZYMESG6PC3FBP1REGULATORS OF ENERGY METABOLISMS GLYCOLYSIS REGULATORSPDK1MITOCHONDRIAL REGULATORSGLS2FATTY ACID OXIDATION PATHWAY REGULATORSGAMTPENTOSE PHOSPHATE PATHWAY ENZYMESPGDRPIATKT
Genes (16): TKT PFKP FBP1 GLS2 G6PC3 ENO1 GAMT PDK1 SLC2A6 PGK1 SLC2A5 GAPDH RPIA PGD GPI HK3
